Paper: PMC12827417
Source: Rummagene, which extracts columns of genes from supplementary tables. Genes are given as human symbols even where the study used another organism, and not in the table's order.

Column: 41467_2026_68580_MOESM1_ESM.pdf-9-ELP2
Genes (37): ACTN4, AP1G1, AP1M1, AP2M1, ARF3, ARPC2, ATP6V0A1, CAPNS1, COPS5, CYFIP2, DCTN5, DSTN, EEF1A1, EIF3E, EPHX1, GNAI1, GPHRB, HACD3, HMGCS1, HSPA8, IPO5, LDHA, LRPPRC, M6PR, MLST8, MYDGF, NME1, RAB14, RAB3D, RAP2B, RER1, STT3B, SYNGR1, SYNGR2, TMED4, VPS29, XPO4

Column: 41467_2026_68580_MOESM1_ESM.pdf-10-GPI
Genes (10): AP2A1, AP3D1, EPB41L3, KDSR, MGST3, MTCH1, PPP3CA, RAB2A, RAB6A, RPLP0

Column: 41467_2026_68580_MOESM1_ESM.pdf-12-TTC1
Genes (40): ACSL3, AK2, ALG1, ALG13, ATP5PB, CROCC, DNAJC11, ERLIN2, LRRC59, LTAP1, MIMS2, MRPL16, MT-ATP8, NDUFS1, NFXL1, NUP88, PCM1, PODXL, RAB10, RAC1, RAC3, RANBP2, RDH11, RDH13, RPL26, RRP1, RTN4, SEC22B, SEC61A1, SMIM20, SOAT1, SPCS1, STT3B, TMED10, TMPO, TMT1A, TOMM70, UFL1, YTHDF2, ZFPL1

Column: 41467_2026_68580_MOESM1_ESM.pdf-13-AP2M1
Genes (11): AP2A2, LEMD3, NT5C3A, PTCD3, RAB13, RAB1B, SEC16A, SRPRB, TBL2, TECR, TMED4
